Gene lists read by software from the paper's tables and supplementary files (Rummagene). Names were converted to human gene symbols, whatever the organism studied; row order is not kept.

Genes (9): ACAN, COL2A1, GAPDH, MMP13, MST1, POU5F1, SOX9, STK3, YAP1
Column: ijms-25-00878.nxml-Table_1-Gene

Paper: PMC10815455
